Paper: PMC6347992
Gene lists read by software from the paper's tables and supplementary files (Rummagene). Names were converted to human gene symbols, whatever the organism studied; row order is not kept.

Column: GHFBB-11-S118.nxml--Disply_name
Caption: on logarithmized values were 0.870 and 0.458, respectively. As it is shown in the **table 1**  Hubs (yellow colored), bottlenecks (green colored), and top nodes based on closeness value of human grade II – grade III transition of rectum diseaseAKT1PRDM10GAPDHTP53SRCEGFRALBINSCTNNB1EGFIL6RHOADECR1ACACAGMPS
Genes (15): INS, GMPS, RHOA, PRDM10, AKT1, EGF, TP53, ACACA, SRC, EGFR, IL6, ALB, DECR1, CTNNB1, GAPDH
